Paper: PMC6541300
Gene lists read by software from the paper's tables and supplementary files (Rummagene). Names were converted to human gene symbols, whatever the organism studied; row order is not kept.

Column: ppat.1007758.s004.docx-0-Target
Caption: signalization pathways, with a particular focus on the putative alternative HIV-2 co-receptors like CXCR6 (**S2 Table**)  Primers used in transcriptomic studies.(DOCX)  Click here for additional data file
Genes (81): APLNR, BCL11B, BCL6, BRD4, BST2, CCL3, CCL4, CCL5, CCR1, CCR5, CCR8, CD274, CGAS, CMKLR2, CX3CR1, CXCR4, CXCR5, CXCR6, DAXX, DDX3X, DNMT1, DNMT3B, FOXO3, GAPDH, GPR15, HAVCR2, HIF1A, IFI16, IFI27, IFI44, IFI6, IFIH1, IFIT2, IFIT3, IFITM1, IFITM2, IFNA2, IFNAR1, IFNG, IL17A, IL17F, IL2, IL22, IL6, IL7R, IRF1, IRF2, IRF3, IRF4, IRF5, IRF7, IRF8, IRF9, ISG15, JUNB, LCK, LILRA4, MDM2, MX1, MX2, OASL, PIK3R1, PRDM1, PRKRA, RIGI, RPS14, SAMHD1, SAXO6, SERINC3, SERINC5, SOCS1, STAT1, STAT3, TBX21, TIGIT, TLR7, TP53, TREX1, TRIM22, TRIM5, TYROBP
